Paper: PMC6017292
Source: Rummagene, which extracts columns of genes from supplementary tables. Genes are given as human symbols even where the study used another organism, and not in the table's order.

Column: molecules-23-00398.nxml--Digestion_Stage
Caption: reference strains when exposed to conditions simulating the digestive tract environment are shown in **Table 3**  Viable cell count [Log10 (CFU/mL)] of seven Lactobacillus strains at different gastric (G) and gastrointestinal (GI) digestion stages in a dynamic in vitro model 1DUR2G1G2G3G4G5G6G7Gi3Gi4Gi5
Genes (6): BAG6 C6orf47 CLIC1 GPANK1 MSH5 PRB3
